Paper: PMC4560749
Gene lists read by software from the paper's tables and supplementary files (Rummagene). Names were converted to human gene symbols, whatever the organism studied; row order is not kept.

Column: ncomms8978-s2.xlsx-Sheet1-Unnamed_2
Caption: Supplementary Data 1Identification and quantification of interacting proteins for H2A T101 GlcNAc modified nucleosome versus wild-type nucleosome
Genes (664): EWSR1, RPS5, RTTN, MSN, POLB, PPP1R12A, SYNCRIP, YBX1, NKRF, HNRNPA2B1, SLC25A3, SSR1, MYADM, CKAP4, PEG10, PRPF40A, RPS29, PNN, RPS27L, ZNF326, RCN1, NOLC1, DIMT1, ACTG1, DHX9, ATXN2L, RPL10A, DAPK3, HS2ST1, SMARCA5, NSUN2, AGO2, PSIP1, RPL23, DNAJC13, SRSF6, RPL28, RRP8, RPS6, CLTC, CHTOP, SNRNP200, TOP3B, TRMT10C, GPATCH8, RNPS1, RPL38, BEND3, TWNK, VDAC1, RPL3, NVL, NUCLEOLIN, USP39, RPL11, CENPV, HNRNPA3, MYH9, MAK16, RTRAF, EIF2S2, TOP2B, CBX8, RPL24, PRPF19, HNRNPH2, HNRNPDL, PRRC2C, TRAM1, SMN1, ZC3H7A, RMI1, GPATCH4, RBM17, ABCF2, HMGB1, KIF18B, RPL21, RAI14, GEMIN4, TCOF1, RPS19, TMCO1, VIM, GNAI3, PHF3, PINX1, STAU2, TEX10, HNRNPK, DDX1, GNB4, RRS1, RPS20, WDR82, SLC25A5, PHF5A, SLC25A6, RPS28, HMGN1, DNAJA1, SEC13, APOBEC3C, STRAP, MKI67, EMG1, POLR2L, BCAS2, RPS27, RIF1, BRIX1, POLR2K, IARS1, FBXO11, PELP1, CHLSN, PPFIBP1, THOC6, NFXL1, RBM39, NPM1, MSH3, XRN2, RPL12, SF3B4, WDR5, MSH2, SSR4, ZC3HAV1, ERCC3, ACTR2, FLNA, CEBPZ, TADA3, THRAP3, IGF2BP3, U2SURP, LUZP1, PCBP1, FLOT1, SNRPD2, PURA, PCBP2, AP2A1, ACTB, CAPZA1, MIDEAS, RBM10, RPL22L1, ACTR3, HSPA9, GNL3, COBL, RFC2, RPS24, RPL35A, MYO1B, TRRAP, TREX1, RPS16, RALY, RPS8, SF3A3, AFAP1, UTP15, CPSF1, FAM120A, NOL6, DIDO1, WDR75, PRPF3, ILF2, RPL18, RBM27, GNAI2, KIF22, HNRNPL, NFIB, URB2, NCAPG2, PPP1CC, PKP2, PHLDB2, SON, NOC3L, RPL13, DKC1, FLNB, H1-2, RPN2, NONO, RPS23, IK, BASP1, SUPT16H, PTBP1, G3BP1, TFAM, MYO1E, RPL36, NUP98, VKORC1, TRIM29, CPSF2, HACD3, IGF2BP1, EFHD2, SPECC1L, KTN1, BYSL, CD44, EIF2S1, DECR1, PTDSS1, ALYREF, LRRC59, YTHDF3, EEF1D, HNRNPD, PRPF8, JUP, CKAP2, USF2, HNRNPH1, TSLIG3A, NCAPD3, SNRPE, ABCF1, GTF2IRD1, RRP12, PLRG1, MYO1C, NOP14, POLR2C, DYNLL1, DROSHA, UPF1, POLR1A, ABCD3, AP2M1, FLII, AHCTF1, BRD9, TJP1, TMPO, DEK, SNRPF, SUB1, FTSJ3, RPS15A, EEF1G, SPATS2, NOL9, SRP14, ARPC2, PDCD11, LARP1, PRRC2A, DAZAP1, NTHL1, APTX, KARS1, CD55, RPL34, ZC3H18, HNRNPA0, EMD, TDP1, FAU, NMNAT1, NIP7, CPSF3, GPRC5A, NDUFA9, NOP2, RPS2, PGAM5, ZNF638, RPS7, XRCC1, FNBP4, FMR1, UBP1, DNTTIP1, RPS25, MTPAP, EPRS1, BCLAF1, SRP68, LRRFIP2, PABPC4, RPL27, HLTF, XPC, HNRNPU, LIMA1, WNK3, POLR1H, AP2B1, ACTL6A, EIF4A3, PA2G4, CD59, MDC1, RFC5, ARHGAP21, GNB1, CDC5L, CD2BP2, TBL2, NHP2, TBL1XR1, SERBP1, POLR2A, GNL2, DDX18, RPP30, RPL29, MTFR1, SNRNP40, STOM, MSI2, RSL1D1, AIMP2, RPL27A, HNRNPM, UBTF, LARP4, MTREX, SRSF10, SSRP1, POLR1G, SNRPD1, NUFIP2, SF3B6, CAPZA2, RPS11, SRPRA, TRA2B, MYO18A, ACIN1, POLR1F, THOC5, PPP1R10, RPS14, RRP1, SF3B3, LAS1L, ASPH, SNRPG, DHX15, SF3B2, CETN2, UTP20, SSR3, RPS21, H1-5, DBN1, DSG2, XRCC5, USP36, TARDBP, AIMP1, MISP, FLOT2, FRG1, H4C1, RRBP1, RBBP7, SPTAN1, IFI16, SAMD1, TOP3A, TOP1, DDX47, CAPRIN1, RPL35, KRT18, POLR1D, RACGAP1, SF3B1, SART1, UTP18, RPL5, H2AC21, SUGP2, RPS3, RBM4B, DDX5, SENP3, NOP58, PAWR, MCM3AP, CENPF, SYMPK, POLR1E, SNRPC, H1-10, RPL13A, FBL, DHX33, DDX50, RBM14, TENT4B, SEC61A1, SRPRB, RPS12, SPEN, HNRNPAB, POLR1C, RBM3, ELAVL1, DDX52, ILF3, CIRBP, MYH10, KHDRBS1, SPTBN1, GAR1, CEP170, AQR, MPRIP, HSPA1A, AFF4, HSPA5, UTP14A, DNAJA3, DDX54, DDX23, SSBP1, KRT2, YME1L1, RFC1, KIAA1671, SLC25A1, GNL3L, ZNF318, AATF, GNG12, NOP10, RUVBL2, NAT10, HMGA1, HNRNPF, RRP7A, SVIL, PHF6, GTF2H1, SFPQ, DMAP1, RPL17, ATP5IF1, SRCAP, ZNF148, CUX1, DDX6, PWP2, MOV10, AIFM1, TNRC6B, BCOR, AP2S1, RPS9, CIZ1, RAD23B, RPRD2, RBMS1, MYL6, LMO7, PKP3, SRP9, IQGAP1, CPSF4, THOC3, SND1, POLDIP3, MRE11, RPL31, TAF15, HSPA8, LIG3, WDR18, DDX17, YLPM1, RBM47, TOP2A, ENY2, ACTN4, FIP1L1, ZNF106, SPTY2D1, DHX36, RPL37A, GNAI1, TFCP2, RBM28, RPLP2, OXA1L, CWC15, RAE1, XRN1, MRTO4, RPL6, G3BP2, IMMT, NUP153, GNB2, GRWD1, ATAD3A, LYAR, FBLL1, PRPF6, YEATS2, RPL4, RAD50, PLEC, HP1BP3, NPM3, RPS18, LMNB1, ERLIN1, MATR3, SF1, OASL, KIF23, RBM4, WDR36, EBNA1BP2, SNRPD3, CAVIN1, FUS, RPS15, GATAD1, RPL7, RFC4, MPG, RUVBL1, RPLP1, BAG2, RPL14, HADHA, RPRD1B, TOX4, TMOD3, TUBA1B, PRR12, RPL22, PALM2AKAP2, RARS1, NOP56, NOL8, NUMA1, PRKDC, RBBP6, SCAF11, TECR, SRP72, NIFK, SRSF7, RPS3A, WDR33, PACSIN3, RPF2, SMARCC1, SNU13, MAP7D3, PPP1CA, TBL3, RFC3, FYN, PPP1CB, RBM8A, CHERP, CPSF7, POLR2H, NOP9, WDR43, PUM3, VAPA, YTHDF2, DDX21, YTHDF1, SRPK1, SNRNP70, KRI1, FXR2, BLM, XRCC6, FXR1, DHX30, HEATR1, HNRNPUL1, FOLR1, ZNF512B, RPL7A, LMNA, TDRD3, NSA2, THOC2, ADAR, SPECC1, ERLIN2, COIL, CASC3, RPS4X, SETD2, ZFR, HNRNPR, AHNAK, JUNB, POLR1B, MPHOSPH10, HDAC2, LACTB, URB1, EFTUD2, RPL18A, PPAN, AKAP8, RPL9, WDR3, DDX20, RPL30, LSM12, EIF6, U2AF2, THOC1, CLINT1, RPL15, RPL8, CTTN, MTDH, RPL23A, NOC2L, DSP, RPS13, KPNA2, SEC16A, RTCB, PDS5A, RPL32, TFAP2A, RPL19, UBAP2L, KIF14, UBAP2, DDX51, POLR2E, MYBBP1A, TRIM27, PRRC2B, BANF1, PARP1, RPL10, C12orf43, ABCG2, CAPZB, RRP1B, YEATS4, EIF4G1, PRC1, ERH, KNOP1, C4BPA
